Paper: PMC9794712
Source: Rummagene, which extracts columns of genes from supplementary tables. Genes are given as human symbols even where the study used another organism, and not in the table's order.

Column: 12276_2022_894_MOESM2_ESM.xlsx-Primers_used_in_the_study-Gene
Caption: ChIP were quantified by real-time qPCR with a DyNAmo HS SYBR Green qPCR Kit (F-4**1**)  Supplementary table 1
Genes (6): C2, MT-ND1, ING1, MT-ND2, ATPAF1, MT-ATP6
